Paper: PMC8160521
Source: Rummagene, which extracts columns of genes from supplementary tables. Genes are given as human symbols even where the study used another organism, and not in the table's order.

Column: Table_1.xlsx-Supplementary_Table_4-gene
Caption: Expression Omnibus (GEO) database (www.ncbi.nlm.nih.gov/geo/) using the MetaIntegrator R package from CRAN (35) ( **Supplemental Table 1**)  Click here for additional data file
Genes (19): TOB1 IL17RA ATP6V0E1 SIGLEC10 CDKN1C CSF3R ANPEP IER2 CD36 MS4A6A LMAN2 FCGR2A FCGR3B CSTA NFKBIZ NAP1L1 DPYD TCF7L2 PGD
